Source: Rummagene, which extracts columns of genes from supplementary tables. Genes are given as human symbols even where the study used another organism, and not in the table's order.

Genes (14): MPHOSPH9 LRRC7 MANBA TGFBR3 TRIB1 BLTP1 CFB GABRB1 SDK1 HLA-DRA MAST4 BTNL2 TSPEAR DHCR7
Column: v319.xml-Table_3-Unnamed_2

Paper: PMC11036449
